Paper: PMC6441875 (part 1 of 2)
Source: Rummagene, which extracts columns of genes from supplementary tables. Genes are given as human symbols even where the study used another organism, and not in the table's order.

Column: mmc6.xlsx-Immune_Signature-Con
Caption: up-regulated genes in MEDU and LUAD, respectively (illustrated in Fig. S5f, gene lists in **Table S6**)  Table S6Immune Con and Rev signatures developed by a combination of differentially expressed genes in representative cancer types
Genes (538): QPRT, SACK1C, ADAM23, MFN1, STEAP4, UPK1B, MUC1, PTP4A2, TMEM53, PTGFRN, MAPK6, PON3, STS, TP63, SNAI2, ABHD17B, TENT5A, EXOSC2, HABP2, STARD10, VSNL1, SH3BGRL2, ZSCAN16, PLA2G10, EPB41L5, PNMA2, NKAIN2, TMEM62, NCK1, HLA-DQB2, KRT16, AP2M1, SPRR3, PARM1, FYCO1, OPA1, BCL11B, GAPDH, FOXD1, TMTC3, CRACR2B, ACSL5, OCLN, PGAP6, SYT17, VWA1, ICA1, CLDND1, TPCN1, RBKS, FAM43A, FABP5, FXR1, FA2H, GRAMD1A, SMPDL3B, GPR161, SLC44A3, GOLM1, NDUFB5, GGT1, MST1, MSLN, COBL, ACKR3, BLMH, LIFR, QSOX1, ACVR1C, TMTC1, SLC43A3, RHCG, CEBPG, SENP5, LLGL2, ABCC3, MUC3A, CRIP1, NTRK2, TTC39A, ATP1B3, BNC1, ARHGAP45, IRF6, ADGRF5, TMEM144, SEMA3F, SULT1C2, KRT14, SYTL2, TMEM117, ARHGAP44, ARHGAP42, SLC37A1, COL4A4, ALG3, MRPS22, PSAT1, FBXO45, DRAM1, MACC1, CD109, CNBP, ARSL, RNF7, CSTA, RASSF9, POLR2H, RFC4, BICD2, PPIF, DGKA, HDGFL3, SERPINB5, B3GNT5, CACNA1D, MAPRE2, PRNP, DDAH2, PLD1, MBIP, FAT2, TMEM92, SFN, DDAH1, ATP8A1, MRPL47, ITGA6, PAFAH2, RPS6KA2, USP31, TMEM125, RHOU, KRT6B, FAM107B, ADM, ST3GAL5, SPDEF, SLC46A1, SPAST, DLK2, B3GNT7, OAZ3, GJB5, GJB6, KCTD1, HKDC1, ABCC5, COL4A6, FAM13A, SLC60A1, NECTIN1, CD44, STON2, ALDH3B1, ACAD8, LYPD3, TMEM158, PALM3, GDPD1, ELFN2, KMT5A, CDKL2, RHOF, PLXND1, PFN2, TRIM29, BMP7, ARTN, RAPGEFL1, CELSR2, PSMD2, SLC1A4, POLE3, DPP4, ORC6, KRT6A, TJP3, PBLD, MOB1A, FGL1, HSPB1, ZNG1E, B4GALT4, TMPRSS2, CYP2B6, SH3KBP1, GPD1L, MLPH, MARCKS, DLX5, FZD6, CKLF, SERPINB13, ICAM1, PIGX, PTER, NTS, ENPP4, CERS3, HPN, DVL3, TMF1, GINS3, FANCE, RASD1, WDR53, SHROOM3, FSCN1, SKP2, PCYT1A, EPDR1, RAPGEF2, RGL3, CLCF1, ZNF385A, PNKD, HOXA1, FKBP4, UGT1A1, GRHL3, IGSF3, CD55, MICALL1, DNAJB1, LPCAT1, ME3, YEATS2, IGF1R, PTHLH, ACTL6A, SPRR1B, TLE2, KRT5, KCNN4, DMRT2, TNS3, ITGA3, NUP50, ANXA8L1, ZNF341, JAG1, FNBP1L, FOXJ1, TPRG1, CHST7, C16orf89, PBXIP1, SPRR2D, CFB, PHLDB2, LRATD1, KLHL13, PTDSS1, PPP1R2, NEK6, TMEM40, METTL8, RGMA, TBC1D24, SGMS2, TESC, TMEM63A, NAA50, XAGE1B, ENPP5, CSRP2, PRPF4, FGFR2, PLEKHA6, GSTA4, PTPRZ1, AGR2, KRT13, DSC3, COL7A1, CLCA2, MEF2C, PCDHA12, HSD17B11, SPINK1, GALM, CKMT1B, TPD52L1, ANXA11, GLTP, PARL, SELENBP1, RBPMS, IFI16, HNMT, EIF2B5, ARL4D, SLC41A2, EPOR, GPR39, WDR5, C4BPB, DSC2, DOCK5, SGPP1, PARD6G, BEAN1, EFS, DCUN1D1, ADIPOR2, RANBP1, RND3, SYNE1, ARHGDIB, TMC4, NHSL1, P4HTM, ACAP2, SLC4A4, FZD10, CSNK1G1, DLG1, DUSP11, IGFBP2, CHAF1A, DRC8, UBE2S, HK2, SLC25A37, IPPK, JARID2, CRYM, XXYLT1, COL4A5, ADH7, SYNE4, GLB1L2, MRAP2, GPNMB, RUMY4, UGT1A6, OPN3, COL4A3, MYNN, PIK3CA, KRT17, RMND5A, CORO1C, KPNA4, KRT7, DENND2C, RPH3AL, MRS2, YBX3, MGLL, ATP11B, GPC1, GBP6, SPRR1A, DNAAF4, RORC, FAM174B, CALML3, RSRC1, PERP, NUDT11, NINJ2, RGS17, RAPH1, HECA, AHNAK, ALDH2, MYC, TTK, OTULINL, UNC13B, MCM2, WNT5A, PAK2, CD9, SLC34A2, FUCA1, TDRKH, DNALI1, WDR72, SLC44A4, MARK1, LGALS7, KIF13B, SLC16A1, PPP1R14D, CXXC5, ERRFI1, CPM, LPIN2, FST, RNF217, RRM1, CAPNS2, MST1R, JADE1, SACK1D, ST6GALNAC2, RNASE4, RASSF7, ARHGAP12, MISP, PTPRE, TMC5, IL6ST, FGFBP1, PLS1, TSPAN8, IL17RB, TMEM150A, NCBP2, CITED2, DUT, KCNK5, PRKX, HNF1B, ABCA13, NHERF1, CHKA, KRT15, SLAIN1, COXFA4L2, FOXE1, ARHGAP29, ADGRD1, SLFN13, MPRIP, SPRR2F, RANGAP1, HOPX, SLC39A8, S1PR5, DSG3, PITX1, SLC2A1, UBXN7, GGTLC1, TSPAN12, RBP1, GOLT1A, HID1, PRR15L, TRAK2, PTTG1, BMAL2, NT5E, SIK1, C21orf91, BCL11A, FRMD6, ZSWIM5, CERS6, SLC6A8, ABCC6, NOSTRIN, DST, NKX2-1, CRELD1, KCMF1, ACSF2, RAMP1, DIP2B, LIMCH1, TRA2B, TFRC, FZD7, TENM2, ABTB3, GJA1, DISP1, BTBD9, SIAH2, KCTD14, UGT1A9, ZFP64, FHOD1, SOX2, CEACAM6, CFAP221, ABHD14A, FANCI, PKP1, PGM2, CLDN3, LMNB2, LIMK2, FXYD3, GJB3, RHOBTB3, ERGIC1, E2F7, ADCY3, SFTA2, SESN3, PLEKHB1, GSE1, LRRC27, ACOX2, ULBP2, CENPW, ARRB1, LSG1, RAB17, KCTD15, TOX3, DAPL1, GAL3ST1, ZNF639, TMEM45B, PEDS1, DIPK2A, FGB, PGAP1, GLS, SERPINB3, TRNP1, PCP4, CRIP2, SLC26A9, CD302, TEX10, VANGL2, NFE2L2, BCL2L15, CADPS2, ATP11A, NAPSA, CAPN8, MGRN1, AHCYL2, KPNA1, ATG4D, MCM5, CLDN1, GPR87, SERPINB2, PDCD10

Column: mmc6.xlsx-Immune_Signature-Rev
Genes (536): NUF2, TSC2, VSIG1, WDR38, TRERF1, ALKBH1, RNASE4, EXOC7, TMEM63A, RAN, CDK4, RIPK3, CIMAP1B, AMT, PRSS8, SET, COL4A3, ASPG, ATRN, NT5E, MYL6B, NCAPD2, AHNAK, TPI1, FCRL1, CYP3A5, TMPRSS4, SELENBP1, PPT2, IL6ST, ZBTB43, CDS1, MCMDC2, DEPDC1, FYB1, SRSF1, TTC33, IPO9, CEACAM6, PCLAF, SPATA18, MVP, FAM13A, DENND4A, ZNF710, HOXD1, CAMTA1, MS4A2, ALOX15B, RGPD5, RHOF, ATXN7L2, ZNF664, FOXA3, CARD6, PRIM1, SERPINH1, KBTBD6, SFTA2, HDGF, PSMG1, ARSD, RAB7B, MND1, EIF4EBP1, SRGAP1, SKIC8, FARSB, RUFY3, AURKB, PTMS, MALL, CCNB2, HFE, KIAA1549, HPGDS, NUDT21, ZNF264, CFI, SNRPN, VAMP5, TLE2, AQP1, GDPD5, TPX2, UBE2T, SRSF9, DPP4, ANGPT1, MTHFD2, CELSR2, ADAP1, CHCHD2, NOLC1, WNT2, RFC3, CRYM, HNRNPU, QKI, ZFP36L2, CREB3L1, PWWP2B, HIPK2, SNRPD2, DVL3, AURKA, MYO1G, NCAPH, CCDC68, LPCAT1, TNS1, CELF4, DRG1, PRELP, MUC5B, FBXO5, RFC4, KIF20A, HPN, HDGFL3, GJD3, SSBP4, POLD2, ILF3, KNSTRN, EFCAB14, FBXO45, NLRC5, AGR2, FOLR1, ISM1, GALE, NRAP, TMEM150A, ERAP2, FCGBP, PRC1, GALNT3, KANK2, ORAI1, CGN, GTPBP3, SYTL2, UBE2S, SOX2, LILRA2, OAZ1, ERBB2, LTBP2, TLCD2, IDUA, ME3, ITGB6, GTSE1, GNB1, CADM1, NCAPG, NRG1, TNXB, TBCB, C16orf89, TMEM125, CEP170, NOD1, ZNF414, SGMS2, SLC26A9, KCNK6, CENPE, CENPA, PDLIM5, TNS2, TEDC2, SLC16A4, PAEP, FIBCD1, HOPX, FILIP1, TCP11L1, CD1A, KIF23, SACK1E, IMMP1L, CAPN5, SPINK1, H2AZ2, GANAB, PARPBP, PTTG1, CEP76, PDLIM2, CDC42EP2, TRADD, SLC66A3, TBXAS1, ZC3H12A, RGS12, GGTLC1, CUL4A, TRIM64, PSMC3IP, UQCRH, PAAF1, KIF14, ARRB1, CDK5R1, KPNA2, ATP5F1A, GART, NFATC4, MPHOSPH9, RBPMS, ZNF765, KHSRP, KLHL5, FGB, PAX8, PIMREG, RAD51C, TFCP2, BUB3, AK1, ASXL1, MPZL2, RAD54L, ESR1, TM4SF1, MAL, B4GALT6, TMEM161A, SCNN1A, RASGRP1, PARM1, TUT4, SCEL, SGCD, CDCA5, HNRNPA1, HIRA, INF2, UCKL1, LMNA, SYNE1, FCER1A, EIF2B5, TAPT1, HJURP, DAB2, PON2, CBX2, PLSCR4, MEX3B, PAG1, PSMD2, HSPD1, ARL11, MCM4, HABP2, ADSL, PARP4, SLC44A4, CAD, GGT1, HNRNPAB, TOP2A, ANXA4, OCLN, COX5A, RPS6KA2, B3GALNT2, YBX1, TXNL1, SLC67A1, CHAF1A, NUP205, CCDC86, DTD1, TUBB, NOP56, SMC2, SPATS2, CLDN10, FBN2, ACSL5, TFAP2A, CD1C, NUSAP1, NOSTRIN, ATP13A4, CDC25A, HLA-E, B3GNT5, ALKBH2, B4GALNT3, KIF4A, NEIL1, CCDC138, CENPF, BUB1, GLB1L3, GINS1, ERAL1, NKX2-1, PBK, HPGD, UNC93B1, B3GNT6, UCK2, ICAM1, PAK2, ABLIM2, PTPRE, LAMB2, RFC5, BIRC5, RANBP3L, CKAP2L, UBA2, H2AC6, SNRPD1, EPDR1, FXR1, DUSP1, DNAH11, TFRC, MYCBPAP, SV2A, MGLL, CLIC5, CDCA3, GNA14, FUT6, FKBP4, PLAAT3, PFN2, CHEK1, CEACAM1, INA, ABCC3, STC2, ZFP36L1, SAMD9L, LIMCH1, MOCS1, KAT2B, ZNF396, TFG, RNF39, ADGRF5, TUSC3, GINS2, TP53I11, ASF1B, TMEM135, ATP11A, SNED1, RNPC3, RNPS1, TMEM53, GLS, KLF2, CCT2, ACSM3, CEP89, LGALS3, STMN1, AKNA, FANCI, MT1B, CCT3, DOK4, RPRD1A, MBIP, TRAP1, EVPL, SPC25, SPDEF, VAMP8, SUB1, CCL22, SHMT2, DNAJA3, CST6, LBH, IFITM2, SERF1A, TMPRSS2, DCN, CSE1L, PLPPR4, EXO1, PPP1R14D, LDAF1, RRM1, CDKL2, SFXN3, ARHGAP27, DEPDC7, TSN, CDC45, TRIB1, CDK1, GRIA4, NOL7, VANGL2, ASPH, PML, SACK1C, CAST, PTGS1, SLC25A15, CDK6, HMGA1, ENC1, HSD17B11, TNRC18, ZNF367, TIMELESS, PGK1, ZWINT, MAP2K1, MYBL2, FHOD1, TCF21, SLC60A1, KCNK5, SENP1, KIF18A, AP2S1, RGPD4, MCM8, SFXN5, CYCS, ADAMTS8, RNASE1, NUFIP2, GALNT15, USP31, TMEM14A, NDUFA7, GSDMB, SLC49A3, IGF1R, HLA-DQB1, MCU, NPC2, AARSD1, LCN2, TRPC6, SSX2IP, SLC4A4, DLGAP5, AKAP13, AQP3, TMC5, CREM, EGR1, CCNJL, NCAPG2, PDXK, RNASEH2C, GUCY1A1, PQBP1, B3GNT7, PSMB9, NEK2, BCL2L15, POPDC1, FYCO1, RACGAP1, ASPM, FMO5, AP3M2, CBX1, CAVIN4, PSMD1, PRRC2B, POLR3K, ID4, USP37, DUSP6, KPNB1, WFDC2, ZNF711, UTP18, FGFR1, HMGB2, CPM, TROAP, ARL6IP6, SLC38A1, FOSL2, CDK2, ST3GAL5, AGBL5, WSB1, C1QC, ESPL1, ELAVL1, BCL11A, SPAG5, SNX21, QSOX1, ARK2C, PIF1, HNRNPLL, DAPP1, SEC13, NELFCD, ELN, MST1R, MBTD1, ADH1B, TLR3, CD47, FUT3, MCM10, SKA1, ARHGAP18, OIP5, PIEZO1, SNRPB, ORC1, CDKN3, NONO, AFF3, CDT1, ABCC6, DUT, CITED2, CCDC136, KHDRBS1, NDNF, SMPDL3B, POP1, CCND3

Column: mmc6.xlsx-Immune_Signature-Con_1
Genes (560): GADD45B, GSN, GAB1, STAT3, SGF29, FAM32A, PGAM2, GDAP1L1, NOP56, NR2F2, ADD2, RETREG2, CHL1, CAVIN1, BOP1, DLL3, TRIP13, SYNGR1, TRIP6, CCNB1, MYOT, ASPA, ZNF292, AAAS, H3-3A, PRMT2, CDK1, CTBP2, ADD3, CTSO, CENPE, ZNF148, KIF22, DYNLT3, MINDY1, RAB33A, BRCA2, SGCE, ALDH1A1, PTPN13, BUB1, MZT2A, DYNLT1, NOC4L, SPTBN1, RBMX, PARPBP, SEMA3G, ADGRG6, PDE8A, NOD1, OIP5, EPB41L2, RPS6KA6, AHR, KDM5B, EFCAB14, OLA1, COL9A3, SCLY, THUMPD2, RGS12, CD59, PLEKHA4, TRIM34, KLHL3, CLGN, LMNB2, ZFP36L1, SMARCA4, PIAS2, CHEK1, NOL4, CCT3, MTF2, ERAP1, GAL3ST1, VGLL3, ZNF106, TSR1, GSAP, SAMHD1, IDH2, SEPTIN6, NR3C2, TACC1, PURA, RGL1, PTGDS, EPM2AIP1, PRPF40A, PHIP, NCAPG, WWP1, TPP1, STIL, EGFR, LAMA2, CPQ, GPC3, SPDL1, RRAGC, ERBB3, NDRG2, GINS2, TRIM38, PSIP1, PLP1, SRGAP2, ADAMTS8, SPRY1, EP400, TRADD, ITGB8, NT5DC2, DKK3, ABCA6, FERMT2, ARHGAP24, CSF1, PAICS, SERPINA3, METAP2, HSPA12A, PEX3, CDC25A, MCM4, EGFL8, COIL, TUBA4A, FOXD1, ZNF93, GBP2, PRC1, ITPRID2, PPM1J, SPATA6, P2RY14, NASP, MTX3, CLN8, PTMS, S100B, CYLD, DDX49, SCP2, PTPRE, H2AZ1, LGALS3, NETO2, ANXA7, CCNA2, UVRAG, TIMM13, SNRPA, TMEM9B, KLF6, ESM1, ZFP30, BRIP1, CCDC15, ARPC1B, PRR4, MBP, HEXIM1, HEY1, SNRPD1, SMYD2, CBX5, PAFAH1B3, APOD, NAP1L2, KLHL23, CCNB2, ECSIT, RUVBL2, SBSPON, SLC19A1, ZNF250, PDZD2, OLFML2A, ATG12, ITGA7, RRM2, OTUB2, ITGB4, NRXN1, KCNG1, LARGE1, CKS2, PKNOX2, KIF2C, HLA-DRB5, NLE1, CCT6A, RACGAP1, HMGB3, UNC5C, CENPA, CDC45, WDR18, FAS, BRCA1, RALB, OSR2, SPAG5, TMEM140, MYEF2, CDYL, DISC1, DTL, PPP2R3B, TOP3A, SLC25A28, NRIP2, CDC20, DLGAP5, FMO1, TTYH1, PDCD5, APOL3, TPX2, ABCG2, BTN3A3, STARD13, SFPQ, CUTA, EMP2, MOXD1, H4C12, SLC6A2, FANCI, FXYD5, CDCA3, DOK4, CSE1L, CDC25C, RNF19B, SWAP70, RELN, TMEM160, NR4A2, GRAMD2B, PLK2, NKAIN1, TGFBR3, CDK3, PTOV1, PMP2, DHFR, PROS1, MATN2, CDKN3, ATP5MJ, CNOT7, WARS1, TRO, KIF23, KIF15, DPF3, DAAM2, KLF9, SH3BGR, DDX11, GINS1, SCAMP2, CENPU, NSD2, ZNF821, PBRM1, MYCN, SOX4, MAP4, LSM7, CRYAB, EIF1B, TGOLN2, CUL3, CAMK2G, C4A, ARHGAP15, SLC15A3, SEPTIN10, TMEM47, HLA-DPA1, SERPINB9, CTNND1, SNRNP200, ITIH5, LAMP2, CKS1B, HLTF, IPO5, MYO1B, GATM, FLAD1, POLE, ACVR2B, MAN2A2, CCNB1IP1, EDNRB, BIRC3, PRNP, SLFN12, KCNK5, SPC25, VMP1, MCM2, PCLAF, LGI1, PLPP3, TIMELESS, NDP, RCAN1, FBXO5, PKNOX1, QKI, EVL, CSRP1, IFIT2, WIPF1, UQCRB, PON2, NINL, IGF2BP3, STAC, TTK, SNCA, LIFR, CFLAR, CELF2, H2AX, ARHGEF10, MAL, ANG, PCDH7, NRXN3, ZC3H14, GTPBP8, WRAP53, DUSP22, TAB2, ARHGAP12, OAZ1, TOR1AIP1, DEPDC1, NFE2L1, DPH5, KIF11, MPZ, LAMP1, KIF20A, HBEGF, MKI67, ABCA8, HLA-DRB4, SPATA7, MAD2L1, SOX10, TRIM28, SORBS1, RMI1, UBE2C, BYSL, FXYD1, CAPN3, WDHD1, RHBDF1, INTS7, TSPAN8, ABCB1, RUFY3, DDX18, IGFBP7, ABCF2, DHPS, DUT, AXL, NCAM1, NR4A1, KCTD12, NTM, AKTIP, CENPN, H2AC25, DMAC2, CLU, PPT2, HAS2, FABP5, WLS, PXN, KCNQ2, RPL31, MYBL2, ADAM23, BZW2, SOX2, HLA-DRB1, RASSF4, BHLHE40, OLFML3, ILF3, PLCXD1, VASH2, CLDN1, TPK1, ITPR3, PTPRZ1, BCL6, CPAP, MED27, ITGA6, ACAT2, SYNM, LITAF, ARAP2, CCN1, TK1, TFAP2A, SETDB1, SRPK1, TYMS, FBLN5, OXTR, PLPPR3, KIF14, SDC3, PBK, SSPN, CENPM, PAK5, AURKB, ATAD2, TMBIM6, CDC14B, ATF3, ATP1A2, ANXA3, GMNN, HLA-DPB1, THBS4, CCDC28A, INSM1, BID, SLC16A4, RUBCN, PSAP, KPNB1, DPM2, KIF13B, EIF3CL, SEMA3B, ABLIM3, NUSAP1, CDC42EP3, NFE2L2, MVP, KIF18B, POLR1D, PRIM1, EYA1, CDH1, CCSER2, MEOX2, ZNF273, PPP1R12B, CFI, NDUFB11, PIK3IP1, KCTD15, SECISBP2L, ZFP36L2, NPRL2, ZNF473, RASL11B, WNT4, KCNK10, PHLDA1, ENDOD1, HJURP, DBF4, ETV1, GALNT6, ST6GALNAC2, BCL11A, PTEN, SP110, COMT, KCNMB4, TMEM50B, TIMM44, ST8SIA3, CXXC4, CDT1, MCF2L, BUB1B, CALCOCO2, RAP1B, AHNAK, WIZ, TXNIP, MX1, ANGPTL7, MZT2B, HLA-DQB1, ZMYND11, SYPL1, MAGT1, CDH19, NDUFB4, RHOQ, PIMREG, SDC4, LYST, DAG1, FST, PLK4, LASP1, ITPR1, CENPF, BIRC5, SNRPF, CLPB, CLIC4, SPRY2, SEPHS1, PHB2, LMNB1, MIA, JADE2, RPS28, NELFA, LIG1, ZNF232, CD81, ADGRL1, GAS7, EIF3B, FZD1, COX7C, CDCA4, RAD51, EIF3C, NVL, F3, ZNF423, HMMR, PDCD4, STMN1, DLK2, CCNE1, CBX7, HDAC2, DTNB, RFC3, TOP2A, PRDX2, APEX1, GSTK1

Column: mmc6.xlsx-Immune_Signature-Rev_1
Genes (537): ARHGEF26, TIMP3, PALLD, ITIH5, PDE4A, TOMM7, THRA, KCNH7, GALNT7, HLA-B, BTBD3, EXOC7, ATP5F1E, KCND2, STMN4, TMTC4, CARMIL1, THSD7B, GRIA4, NUFIP1, COQ8A, ATP5MC2, PCDHB7, ECM2, PAK2, RETN, UNC119, CCND3, CEP126, H3-3B, RAI14, DLL3, PPP2R3A, TTLL3, HERC5, HMGCLL1, LY6E, SPATA24, TRAF3, ZDHHC22, TLK2, QKI, AGBL4, PPARGC1B, LPAR6, PTPRR, TIGD7, CREB5, RPL17, JPH4, RWDD4, FKBP1A, PTHLH, HOXD4, ZYX, PRDX2, MICAL1, CIDEB, ATOH1, CD14, COX20, ASB10, COPS8, ZFP36L1, MZT1, SVBP, ASS1, PSMD12, EMCN, SOX9, CTDSP2, TMEM63A, MLEC, ARHGEF28, ATF7IP2, RGS2, PDE1A, FBXO28, ZFAND5, SNAPC5, PEX5L, SLC2A14, PLXNA2, LPCAT4, BMP10, TAFA2, GLI3, DHCR24, SEC16B, ATP10D, BCL11A, ASPN, ATIC, SPATA20, UVRAG, ZBTB18, DNAJC1, OGFR, STK10, CASKIN2, ZNF333, SPATA2L, SYNGR3, KCNA1, MSRB2, DNAAF5, HLA-E, PLEKHA6, SYCE2, FEZ2, ESYT2, EHD1, TMEM144, EXOC6B, ABHD17B, CD2BP2, ROBO2, DCAKD, ESRRG, SLITRK1, NT5E, CORO7, SNX5, EEF1D, DAAM1, PLXND1, EPN2, LAMB2, TCF4, STXBP4, AIF1, MLX, PPM1E, SLC22A5, SCRN2, DDX31, ZNF441, SKAP2, MARCHF11, KIFBP, TIMM17A, STAB1, LAPTM5, HLA-DPB1, CHRM3, PLAGL1, MTHFD2L, STX3, NBEA, TSEN15, VSTM4, IGFBP5, KCNJ15, VCF1, PPM1H, ADGRL2, COL5A2, PHC2, PTGER3, PNMA8B, KCNT2, NF1, ST7L, CHRM4, SULF1, MLLT3, STMN1, IRAK1, NFIB, SSH1, CYYR1, CHST2, HDAC1, SLC7A14, DBR1, KIF26A, ERMP1, TMEM131L, CNR1, MDM2, ANK2, SEPTIN10, MEF2C, LDHB, ERF, CREB1, IFI16, DCBLD2, PDGFA, MACROH2A1, SQSTM1, PPM1D, TPM2, ALG2, GGCT, PFKP, RPGRIP1, SHPK, CMTM4, UGCG, MPRIP, MAGI3, APOL4, TRO, NLGN4X, KALRN, TCP11L2, CA4, CDC50B, ASPHD2, PPP1R26, PARP14, POLG, PLAAT3, SLC22A4, PDPK1, ATXN7, RGS10, NLRP1, RSU1, BRD2, PRL, ZNF555, DUSP22, NRIP2, INHBE, ST8SIA1, DSCAML1, GOSR1, FAM13A, HARS1, PHYHIPL, ZNF879, RABL6, RYBP, PDLIM2, PI4K2B, HPCA, FAM222B, MSN, STX4, PDK4, TESK2, TMEM123, CCDC85B, ARL4C, ABCB9, ABTB1, BOC, RMDN2, NIPSNAP3B, NCKAP5, RYR3, KCNB2, ADAM23, FREM3, MIER3, RASGRP2, DEFB4A, FAR2, TST, TMEM243, PDS5B, MACROH2A2, SPIN1, ZNF331, TIAM1, ZNF250, RBFOX3, MDFIC, HCFC1R1, WDR20, DUSP19, FSD1, MED1, SLC29A1, GATA3, PPL, STK26, PRKCB, NDP, MAP2K5, TMEM94, KHDRBS2, SOX4, RHD, CGREF1, TRPM3, SLC25A17, GPM6A, ALDH1L2, SPAG8, PTPA, ZNF449, IGSF21, PBLD, TDRD5, LINGO2, PTBP3, PSRC1, MYEOV, PRKAR2B, PRMT8, ATOH8, CDK17, OXGR1, TIGAR, PGRMC2, BCAS3, ADRB3, AXIN2, DUSP5, ADAP1, TSPAN17, FUT9, CHCHD4, TAX1BP3, MTRF1L, SDC2, ZNF440, HDHD3, TRIM33, LRPPRC, ANGPTL2, CSAD, CLCN4, NLRX1, ETFBKMT, TSPAN18, TRPS1, QDPR, TEX15, RPS7, ACVR1, SFI1, RBM24, SLC25A37, SLC10A7, GASK1B, CSNK1G1, PPFIBP1, SLC2A3, EPHA8, DCN, MAGIX, UBE3B, SCAMP4, RPL21, DDIT4L, CNTN2, SYT4, BCAR1, ALCAM, PPP2R2C, ROBO1, SRC, SLC35A2, ZNF491, ADGRG2, ST3GAL1, TEFM, FILIP1L, MRAP2, UBE2S, BCAT1, RAB18, MINK1, ZFAND4, TMEM11, USP30, PLPPR4, SPNS2, NEXMIF, SH3PXD2A, SPMIP4, DNAJC25-GNG10, SLCO2A1, DYNC2I1, RTF1, KCNIP4, ESPNL, RPL34, TBC1D8B, TCF7L2, ZNF362, ZAR1, ARID5A, ZNF277, RCCD1, SCPEP1, TNFSF10, PTBP2, LILRB3, UQCRH, SDHAF1, JADE1, ID2, RPS10, CCDC87, SSH2, HSPA12A, GRM8, NDUFC2, LEPR, GLCCI1, DAB2, DENND1A, FAM20C, SLC36A1, DMD, HTR2C, ANKRD16, PLCH2, HLA-DQB1, TIPRL, VPS37A, HHIP, SMAD2, ETFB, BMP4, PCDHB13, GREM2, PECAM1, MYO10, AKAP6, ST7, LAMC3, SLC7A1, CYP2F1, GLRX, PDLIM3, HSPE1, TEX9, CCNB1IP1, TUBD1, RAB26, DDX52, CSPG5, ALG9, SRI, PPARD, PDZRN3, MID1IP1, INA, GPR63, CTSC, MBD6, RND1, NDST3, ARHGAP45, COG1, KCTD21, KLF13, NIBAN2, DLG3, RASSF8, ZDHHC9, PHF12, CD200R1, ZNF709, TTBK1, TRHDE, MREG, CCDC40, KIAA1217, PDCL, SPTLC2, LAMC1, GAB1, MIA2, PNRC1, ANKRD6, CCDC43, BCHE, BACE1, MTR, DENND5B, NEDD8, CWC25, MMD2, KCNG1, KANSL1L, SMARCE1, PRCD, RGN, CDCA7L, APCDD1, MANBA, UBE2Z, ZG16, ALKBH6, PRB2, NUAK2, BTN3A2, A4GALT, ABCC8, C2CD3, MARK4, ASPDH, CADPS, MYO18A, BTRC, TSPAN12, EYA1, VMP1, CDC25B, GPAM, ADAM22, AFAP1, SLC6A3, GAMT, ITGB2, CCND1, VWA1, AP5M1, POLR1B, RBBP9, MAPK6, TKT, MTSS1, ATP1A3, TLK1, PTPN5, WDR81, FCGR2C, FAM174B, ZSCAN16, PTMA, FRMD4A, CCDC97, DOCK11, BRD3, SDSL, ATF5, TERF1, LHFPL2, ASPSCR1

Column: mmc6.xlsx-Prognosis_variation_signatures-IMMUC
Genes (29): FBXO45, PSMD2, EYA1, PTTG1, DVL3, RRM1, PFN2, DLL3, FXR1, SACK1C, TFRC, KCNG1, CCNB1IP1, VANGL2, UBE2S, B3GNT5, IGF1R, CELSR2, HDGFL3, BCL11A, DUT, USP31, CHAF1A, PAK2, FKBP4, EIF2B5, RFC4, FANCI, SOX2

Column: mmc6.xlsx-Prognosis_variation_signatures-IMMUR
Genes (74): ZFP36L1, RPS6KA2, EPDR1, MBIP, ATP11A, SPDEF, LPCAT1, SLC26A9, BCL2L15, TMEM53, ADGRF5, NOSTRIN, SELENBP1, GLS, SLC4A4, CPM, B3GNT7, PPP1R14D, MGLL, RHOF, ABCC6, TLE2, ME3, LIMCH1, NT5E, SFTA2, MST1R, OCLN, HOPX, ACSL5, TMPRSS2, SPINK1, CEACAM6, QSOX1, SLC44A4, NKX2-1, SYTL2, TMC5, SGMS2, HSD17B11, VMP1, DPP4, SMPDL3B, GGTLC1, ARRB1, C16orf89, HID1, FAM13A, HPN, ABCC3, TMEM63A, SLC60A1, RBPMS, KCNK5, GGT1, PTPRE, FGB, COL4A3, ST3GAL5, CDKL2, FHOD1, UVRAG, CITED2, IL6ST, CRYM, PARM1, TMEM125, TMEM150A, AGR2, RNASE4, HABP2, SYNE1, ICAM1, FYCO1

Column: mmc6.xlsx-Prognosis_variation_signatures-IMMUC_Lead
Genes (15): CCNB1IP1, EIF2B5, TFRC, BCL11A, FXR1, RRM1, KCNG1, VANGL2, RFC4, PSMD2, SACK1C, DUT, EYA1, SOX2, DLL3
